Paper: PMC11783861
Source: Rummagene, which extracts columns of genes from supplementary tables. Genes are given as human symbols even where the study used another organism, and not in the table's order.

Column: 12967_2024_Article_6015.nxml-Table_1-Gene
Genes (68): ABITRAM, ACO1, ACOXL, ATP10A, B3GNT2, BEND3, CARD14, CAST, CCNA2, CDKAL1, CEP97, CLEC16A, COG6, CRB1, CSF1R, DNMT3B, ELMO1, ERBB3, ETS1, FGFR4, FYN, GALK1, GRIK4, HINT1, IFNAR1, IFNGR1, IL12B, IL12RB2, IL2RA, IL7R, IRF4, ITGAX, ITPR3, KCNH4, KCNH7, KDM5B, KLF13, LCE3C, LEKR1, LGALS9, MAP3K11, MYC, NRBP1, PARK7, PHOSPHO1, PLAU, PLCL2, PLOD1, POLI, POMC, PPIL2, PRR5L, PSMA6, PSMB9, PTPN1, PUS10, RMI2, RPS6KA4, RUNX1, RUNX3, SLC17A3, SLC22A4, TAGAP, TP63, TUBB6, TYK2, ZC3H12C, ZMIZ1

Column: 12967_2024_6015_MOESM2_ESM.xlsx-Supplementary_Data_2-Supplementary_Data_2_Genes_mapped_for_the_meta-analysis_results; 12967_2024_6015_MOESM2_ESM.xlsx-Supplementary_Data_15-Unnamed_4
Genes (726): ABCF1, ABHD16A, ABI3, ABITRAM, ABT1, ACLY, ACO1, ACOX1, ACOXL, ACSL6, ADAM19, ADCY3, ADIPOR1, ADK, ADRA1B, AFF4, AFG2A, AGAP5, AGER, AGPAT1, AIF1, ALPK3, ANGPTL6, ANKRD16, ANXA6, AOC2, AP1M2, AP3M1, AP5B1, APOF, APOM, APTX, ATAT1, ATF6B, ATG4D, ATP10A, ATP5F1B, ATP6V0A1, ATP6V1G2, B3GALT4, B3GNT2, BAD, BAG6, BAK1, BANF1, BAZ1A, BAZ2A, BBS12, BCKDK, BCL7C, BECN1, BEND3, BLOC1S1, BRD2, BTN1A1, BTN2A1, BTN2A2, BTN3A1, BTN3A2, BTN3A3, BTNL2, C18orf54, C1orf141, C1orf53, C2, C4A, C4B, C6orf136, C6orf15, C6orf47, CAMK2G, CARD14, CARM1, CAST, CATSPERZ, CAVIN1, CBX5, CCDC116, CCDC85B, CCDC88B, CCHCR1, CCN6, CCNA2, CCNI2, CCNL1, CCR10, CCT4, CD2BP2, CDC37, CDK2, CDK3, CDKAL1, CDKN2D, CDSN, CENPO, CEP192, CEP76, CEP97, CFAP119, CFB, CFL1, CHCHD1, CHD1, CLEC16A, CLIC1, CLINT1, CNP, CNPY2, CNTD1, CNTNAP1, COA3, COASY, COG6, COL11A2, COL5A3, COMMD1, COMMD7, CRB1, CS, CSF1R, CSF2, CSNK2B, CTF1, CTSW, CUTA, CYB5R1, CYFIP2, CYP21A2, DAXX, DDAH2, DDR1, DDX10, DDX39B, DEMA1, DENND1B, DEXI, DGKA, DHX16, DHX58, DNAI4, DNAJA1, DNAJC14, DNAJC27, DNAJC4, DNAJC9, DNM2, DNMT3B, DUSP22, DUSP29, DXO, DYNLT5, ECD, EFEMP2, EFR3B, EGFL8, EHMT2, EIF1AD, EIF2D, EIF3G, ELL2, ELMO1, EMP2, ERAP1, ERAP2, ERBB3, ERRFI1, ESRRA, ESYT1, ETS1, EVPL, EXOC2, EXOC7, EXOSC9, EZH1, FAM149B1, FAM161A, FAM177A1, FAM229B, FAN1, FBF1, FBH1, FBXL19, FDX1, FDX2, FERMT3, FGFR4, FIBP, FJX1, FKBP2, FKBPL, FLI1, FLOT1, FLRT1, FOSL1, FOXF2, FOXO1, FYN, GABBR1, GADD45A, GALK1, GALR2, GCA, GCG, GDF11, GDF9, GDI2, GHDC, GLS2, GM2A, GNGT2, GNL1, GPANK1, GPR137, GPR150, GPSM3, GPX3, GPX5, GPX6, GRIK4, GRM4, GTF2H4, GTSF1, H1-1, H1-2, H1-3, H1-5, H1-6, H2AC11, H2AC13, H2AC6, H2AC7, H2BC11, H2BC12, H2BC13, H2BC15, H2BC4, H3-3B, H3C12, H3C4, H4C11, H4C3, H4C8, HCRT, HFE, HINT1, HLA-A, HLA-B, HLA-C, HLA-DMA, HLA-DMB, HLA-DOA, HLA-DOB, HLA-DPA1, HLA-DPB1, HLA-DQA1, HLA-DQA2, HLA-DQB1, HLA-DQB2, HLA-DRA, HLA-DRB1, HLA-DRB5, HLA-E, HLA-F, HLA-G, HMGN4, HNRNPA1, HSD17B1, HSD17B8, HSD3B7, HSPA1A, HSPA1B, HSPA1L, HSPA4, ICAM1, ICAM3, ICAM4, ICAM5, IER3, IFIH1, IFNAR1, IFNAR2, IFNAR2-IL10RB, IFNGR1, IFNGR2, IKZF4, IL10RB, IL12B, IL12RB2, IL13, IL15RA, IL20RA, IL21, IL22RA2, IL23A, IL23R, IL2RA, IL4, IL5, IL7R, ILF3, INSL5, IP6K3, IRF1, IRF4, IRGM, ITGA7, ITGAM, ITGAX, ITPR3, ITSN1, ITSN2, KAT2A, KAT5, KAT8, KCNAB1, KCNB1, KCNH4, KCNH7, KCNJ1, KCNK4, KDM5B, KEAP1, KIAA2013, KIF3A, KLF13, KPLCE, KPRP, KRI1, KRTCAP3, KSR1, LCE1B, LCE1C, LCE1D, LCE1E, LCE1F, LCE2A, LCE3A, LCE3C, LCE4A, LEAP2, LEKR1, LEMD2, LGALS9, LITAF, LIX1, LMAN2, LNP1, LNPEP, LOC400499, LSM2, LST1, LTA, LTB, LY6G5B, LY6G5C, LY6G6C, LY6G6D, LY6G6F, LY6G6F-LY6G6D, LYRM9, MAP3K11, MAP3K5, MAPRE1, MBD2, MCCD1, MDC1, MFN2, MICA, MICB, MIER1, MIIP, MIP, MLN, MLX, MMP19, MOG, MPIG6B, MRPL33, MRPL38, MRPL4, MRPS16, MRPS18B, MRPS31, MSH5, MTFR2, MUC21, MUC22, MUCL3, MUS81, MXD3, MYB, MYC, MYL11, MYL6, MYL6B, MYO1A, NABP2, NAGLU, NCOA1, NCR3, NDST1, NDST2, NDUFB6, NEK7, NELFE, NEU1, NFKBIA, NFKBIL1, NFKBIZ, NKAPL, NLK, NMB, NOL4L, NOS2, NOTCH4, NRBP1, NRM, NT5C3B, NUDT13, NUDT6, NXPE3, OLFM2, OLIG3, OR10C1, OR11A1, OR14J1, OR2B2, OR2B3, OR2H1, OR2H2, OR2J1, OR2J3, OR2W1, OR5V1, ORAI3, ORMDL2, P2RY11, P4HA2, PA2G4, PAN2, PAPOLG, PARK7, PAXBP1, PBX2, PCNP, PDE4A, PDE8A, PDLIM4, PDSS2, PERP, PEX13, PFDN6, PGBD1, PHF1, PHKG2, PHOSPHO1, PLAU, PLCB3, PLCL2, PLEKHH3, PLOD1, PMEL, PNLDC1, POFUT4, POGLUT3, POLI, POLR1H, POM121L2, POMC, POU2AF2, POU2F3, POU5F1, PPAN, PPAN-P2RY11, PPFIA4, PPIF, PPIL2, PPP1R10, PPP1R11, PPP1R14B, PPP1R18, PPP2R3C, PPP3CB, PPT2, PRDX5, PRELID1, PRELID3A, PRM1, PRM2, PRM3, PRORP, PRR14, PRR3, PRR5L, PRR7, PRRC2A, PRRT1, PRSS16, PRSS36, PRSS53, PRSS8, PSMA6, PSMB8, PSMB9, PSMC3IP, PSME3, PSORS1C1, PSORS1C2, PTGIS, PTPN1, PTPN2, PTPRC, PTRHD1, PUS10, PYDC1, PYM1, QRICH2, QTRT1, RAB24, RAB5B, RAB5C, RAD50, RALGAPA1, RAMP2, RAVER1, RBKS, RBM17, RBM22, RBMS2, RDH5, REL, RETREG3, REV3L, RFTN1, RGL2, RGS14, RHOBTB3, RIGI, RIN1, RING1, RIOK2, RMI2, RNASEH2C, RNF114, RNF145, RNF39, RNF40, RNF41, RNF5, RPL41, RPP21, RPS18, RPS26, RPS6KA4, RSL1D1, RSPH3, RUNX1, RUNX3, RXRB, S1PR5, SAC3D1, SANBR, SAPCD1, SARNP, SCAND3, SEC24C, SEH1L, SEPTIN8, SERBP1, SETD1A, SFMBT2, SFTA2, SGSH, SHFL, SHROOM1, SKIC2, SLC16A10, SLC17A1, SLC17A2, SLC17A3, SLC22A4, SLC22A5, SLC26A11, SLC28A1, SLC34A1, SLC35D1, SLC35D3, SLC39A5, SLC39A7, SLC44A2, SLC44A4, SLC45A1, SLC60A2, SLC9A8, SMARCA4, SMARCC2, SNAI1, SNN, SNX32, SOCS1, SON, SOWAHA, SPATA2, SPRR2D, SPRYD4, SRCAP, SRP54, SRP68, SSR3, STARD6, STAT2, STAT5A, STAT5B, STX1B, STX4, SUOX, SUPT7L, SYNGAP1, SYNJ1, SYNPO2L, TAGAP, TAP1, TAP2, TAPBP, TASOR2, TBC1D10B, TBR1, TCF19, TEN1, TIMELESS, TIPARP, TLCD3B, TLCD5, TMED1, TMEM50B, TNF, TNFAIP1, TNFAIP3, TNIP1, TNP2, TNXB, TOMM70, TOPORS, TP63, TRAF3IP2, TRIM10, TRIM15, TRIM26, TRIM27, TRIM31, TRIM38, TRIM39, TRIM39-RPP21, TRIM40, TRIM47, TRIM65, TRMT112, TSBP1, TTC1, TUBB, TUBB6, TUBG1, TUBG2, TXNDC11, TYK2, UBD, UBE2L3, UBLCP1, UNC13D, UNK, UQCC2, UQCRQ, USP34, VARS1, VARS2, VAT1, VCL, VEGFB, VKORC1, VPS25, VPS52, VTN, VWA7, WBP2, WDR46, WHR1, WNK4, YDJC, YIPF2, YPEL1, ZACN, ZBED8, ZBTB11, ZBTB12, ZBTB22, ZBTB9, ZC3H10, ZC3H12C, ZC3H7A, ZCCHC10, ZFP57, ZGLP1, ZKSCAN3, ZKSCAN4, ZKSCAN8, ZMIZ1, ZNF165, ZNF184, ZNF311, ZNF322, ZNF391, ZNF48, ZNF629, ZNF646, ZNF652, ZNF668, ZNF689, ZNF768, ZNFX1, ZPLD1, ZSCAN12, ZSCAN16, ZSCAN23, ZSCAN31, ZSCAN9, ZSWIM8

Column: 12967_2024_6015_MOESM2_ESM.xlsx-Supplementary_Data_2-Unnamed_1; 12967_2024_6015_MOESM2_ESM.xlsx-Supplementary_Data_15-Unnamed_6
Genes (753): ABCF1, ABHD16A, ABI3, ABITRAM, ABT1, ACLY, ACO1, ACOX1, ACOXL, ACSL6, ADAM19, ADCY3, ADIPOR1, ADK, ADRA1B, AFF4, AFG2A, AGAP5, AGER, AGPAT1, AIF1, ALPK3, ANGPTL6, ANKRD16, ANXA6, AOC2, AP1M2, AP3M1, AP5B1, APOF, APOM, APTX, ATAT1, ATF6B, ATG4D, ATP10A, ATP5F1B, ATP6V0A1, ATP6V1G2, B3GALT4, B3GNT2, BAD, BAG6, BAK1, BANF1, BAZ1A, BAZ2A, BBS12, BCKDK, BCL7C, BECN1, BEND3, BLOC1S1, BRD2, BTN1A1, BTN2A1, BTN2A2, BTN3A1, BTN3A2, BTN3A3, BTNL2, C18orf54, C1orf141, C1orf53, C2, C4A, C4B, C6orf136, C6orf15, C6orf47, CAMK2G, CARD14, CARM1, CAST, CATSPERZ, CAVIN1, CBX5, CCDC116, CCDC85B, CCDC88B, CCHCR1, CCN6, CCNA2, CCNI2, CCNL1, CCR10, CCT4, CD2BP2, CDC37, CDK2, CDK3, CDKAL1, CDKN2D, CDSN, CENPO, CEP192, CEP76, CEP97, CFAP119, CFB, CFL1, CHCHD1, CHD1, CLEC16A, CLIC1, CLINT1, CNP, CNPY2, CNTD1, CNTNAP1, COA3, COASY, COG6, COL11A2, COL5A3, COMMD1, COMMD7, CRB1, CS, CSF1R, CSF2, CSNK2B, CTF1, CTSW, CUTA, CYB5R1, CYFIP2, CYP21A2, DAXX, DDAH2, DDR1, DDX10, DDX39B, DEMA1, DENND1B, DEXI, DGKA, DHX16, DHX58, DNAI4, DNAJA1, DNAJC14, DNAJC27, DNAJC4, DNAJC9, DNM2, DNMT3B, DUSP22, DUSP29, DXO, DYNLT5, ECD, EFEMP2, EFR3B, EGFL8, EHMT2, EIF1AD, EIF2D, EIF3G, ELL2, ELMO1, EMP2, ERAP1, ERAP2, ERBB3, ERRFI1, ESRRA, ESYT1, ETS1, EVPL, EXOC2, EXOC7, EXOSC9, EZH1, FAM149B1, FAM161A, FAM177A1, FAM229B, FAN1, FBF1, FBH1, FBXL19, FDX1, FDX2, FERMT3, FGFR4, FIBP, FJX1, FKBP2, FKBPL, FLI1, FLOT1, FLRT1, FOSL1, FOXF2, FOXO1, FYN, GABBR1, GADD45A, GALK1, GALR2, GCA, GCG, GDF11, GDF9, GDI2, GHDC, GLS2, GM2A, GNGT2, GNL1, GPANK1, GPR137, GPR150, GPSM3, GPX3, GPX5, GPX6, GRIK4, GRM4, GTF2H4, GTSF1, H1-1, H1-2, H1-3, H1-5, H1-6, H2AC11, H2AC12, H2AC13, H2AC14, H2AC15, H2AC16, H2AC17, H2AC4, H2AC6, H2AC7, H2AC8, H2BC11, H2BC12, H2BC13, H2BC14, H2BC15, H2BC17, H2BC3, H2BC9, H3-3B, H3C1, H3C10, H3C11, H3C12, H3C2, H3C3, H3C4, H3C6, H3C7, H3C8, H4C1, H4C11, H4C12, H4C13, H4C2, H4C3, H4C4, H4C5, H4C6, H4C7, H4C8, H4C9, HCRT, HFE, HINT1, HLA-A, HLA-B, HLA-C, HLA-DMA, HLA-DMB, HLA-DOA, HLA-DOB, HLA-DPA1, HLA-DPB1, HLA-DQA1, HLA-DQA2, HLA-DQB1, HLA-DQB2, HLA-DRA, HLA-DRB1, HLA-DRB5, HLA-E, HLA-F, HLA-G, HMGN4, HNRNPA1, HSD17B1, HSD17B8, HSD3B7, HSPA1A, HSPA1B, HSPA1L, HSPA4, HSPB9, ICAM1, ICAM3, ICAM4, ICAM5, IER3, IFIH1, IFNAR1, IFNAR2, IFNGR1, IFNGR2, IKBKE, IKZF4, IL10RB, IL12B, IL12RB2, IL13, IL15RA, IL20RA, IL21, IL22RA2, IL23A, IL23R, IL2RA, IL4, IL5, IL7R, ILF3, INSL5, IP6K3, IRF1, IRF4, IRGM, ITGA7, ITGAM, ITGAX, ITPR3, ITSN1, ITSN2, KAT2A, KAT5, KAT8, KCNAB1, KCNB1, KCNH4, KCNH7, KCNJ1, KCNK4, KDM5B, KEAP1, KIAA2013, KIF3A, KLF13, KPLCE, KPRP, KRI1, KRTCAP3, KSR1, LCE1B, LCE1C, LCE1D, LCE1E, LCE1F, LCE2A, LCE3A, LCE3C, LCE4A, LEAP2, LEKR1, LEMD2, LGALS9, LITAF, LIX1, LMAN2, LNP1, LNPEP, LSM2, LST1, LTA, LTB, LY6G5B, LY6G5C, LY6G6C, LY6G6D, LY6G6F, LYRM9, MAP3K11, MAP3K5, MAPRE1, MBD2, MCCD1, MDC1, MFN2, MICA, MICB, MIER1, MIIP, MIP, MLN, MLX, MMP19, MOG, MPIG6B, MRPL33, MRPL38, MRPL4, MRPS16, MRPS18B, MRPS31, MSH5, MTFR2, MUC21, MUC22, MUCL3, MUS81, MXD3, MYB, MYC, MYL11, MYL6, MYL6B, MYO1A, NABP2, NAGLU, NCOA1, NCR3, NDST1, NDST2, NDUFB6, NEK7, NELFE, NEU1, NFKBIA, NFKBIL1, NFKBIZ, NKAPL, NLK, NMB, NOL4L, NOS2, NOTCH4, NRBP1, NRM, NT5C3B, NUDT13, NUDT6, NXPE3, OLFM2, OLIG3, OR10C1, OR11A1, OR12D2, OR14J1, OR2B2, OR2B3, OR2H1, OR2H2, OR2J1, OR2J3, OR2W1, OR5V1, ORAI3, ORMDL2, P2RY11, P4HA2, PA2G4, PAN2, PAPOLG, PARK7, PAXBP1, PBX2, PCNP, PDE4A, PDE8A, PDLIM4, PDSS2, PERP, PEX13, PFDN6, PGBD1, PHF1, PHKG2, PHOSPHO1, PLAU, PLCB3, PLCL2, PLEKHH3, PLOD1, PMEL, PNLDC1, POFUT4, POGLUT3, POLI, POLR1H, POM121L2, POMC, POU2AF2, POU2F3, POU5F1, PPAN, PPAN-P2RY11, PPFIA4, PPIF, PPIL2, PPP1R10, PPP1R11, PPP1R14B, PPP1R18, PPP2R3C, PPP3CB, PPT2, PRDX5, PRELID1, PRELID3A, PRM1, PRM2, PRM3, PRORP, PRR14, PRR3, PRR5L, PRR7, PRRC2A, PRRT1, PRSS16, PRSS36, PRSS53, PRSS8, PSMA6, PSMB8, PSMB9, PSMC3IP, PSME3, PSORS1C1, PSORS1C2, PTGIS, PTPN1, PTPN2, PTPRC, PTRHD1, PUS10, PYDC1, PYM1, QRICH2, QTRT1, RAB24, RAB5B, RAB5C, RAD50, RALGAPA1, RAMP2, RAVER1, RBKS, RBM17, RBM22, RBMS2, RDH5, REL, RETREG3, REV3L, RFTN1, RGL2, RGS14, RHOBTB3, RIGI, RIN1, RING1, RIOK2, RMI2, RNASEH2C, RNF114, RNF145, RNF39, RNF40, RNF41, RNF5, RPL41, RPP21, RPS18, RPS26, RPS6KA4, RSL1D1, RSPH3, RUNX1, RUNX3, RXRB, S1PR5, SAC3D1, SANBR, SAPCD1, SARNP, SCAND3, SEC24C, SEH1L, SEPTIN8, SERBP1, SETD1A, SFMBT2, SFTA2, SGSH, SHFL, SHROOM1, SKIC2, SLC16A10, SLC17A1, SLC17A2, SLC17A3, SLC22A4, SLC22A5, SLC26A11, SLC28A1, SLC34A1, SLC35D1, SLC35D3, SLC39A5, SLC39A7, SLC44A2, SLC44A4, SLC45A1, SLC60A2, SLC9A8, SMARCA4, SMARCC2, SNAI1, SNN, SNX32, SOCS1, SON, SOWAHA, SPATA2, SPRR2D, SPRYD4, SRCAP, SRP54, SRP68, SSR3, STARD6, STAT2, STAT5A, STAT5B, STX1B, STX4, SUOX, SUPT7L, SYNGAP1, SYNJ1, SYNPO2L, TAGAP, TAP1, TAP2, TAPBP, TASOR2, TBC1D10B, TBR1, TCF19, TEN1, TIMELESS, TIPARP, TLCD3B, TLCD5, TMED1, TMEM50B, TNF, TNFAIP1, TNFAIP3, TNIP1, TNP2, TNXB, TOMM70, TOPORS, TP63, TRAF3IP2, TRIM10, TRIM15, TRIM26, TRIM27, TRIM31, TRIM38, TRIM39, TRIM39-RPP21, TRIM40, TRIM47, TRIM65, TRMT112, TSBP1, TTC1, TUBB, TUBB6, TUBG1, TUBG2, TXNDC11, TYK2, UBD, UBE2L3, UBLCP1, UNC13D, UNK, UQCC2, UQCRQ, USP34, VARS1, VARS2, VAT1, VCL, VEGFB, VKORC1, VPS25, VPS52, VTN, VWA7, WBP2, WDR46, WHR1, WNK4, YDJC, YIPF2, YPEL1, ZACN, ZBED8, ZBTB11, ZBTB12, ZBTB22, ZBTB9, ZC3H10, ZC3H12C, ZC3H7A, ZCCHC10, ZFP57, ZGLP1, ZKSCAN3, ZKSCAN4, ZKSCAN8, ZMIZ1, ZNF165, ZNF184, ZNF311, ZNF322, ZNF391, ZNF48, ZNF629, ZNF646, ZNF652, ZNF668, ZNF689, ZNF768, ZNFX1, ZPLD1, ZSCAN12, ZSCAN16, ZSCAN23, ZSCAN31, ZSCAN9, ZSWIM8

Column: 12967_2024_6015_MOESM2_ESM.xlsx-Supplementary_Data_2-Unnamed_8
Genes (754): ABCF1, ABHD16A, ABI3, ABITRAM, ABT1, ACLY, ACO1, ACOX1, ACOXL, ACSL6, ADAM19, ADCY3, ADIPOR1, ADK, ADRA1B, AFF4, AFG2A, AGAP5, AGER, AGPAT1, AIF1, ALPK3, ANGPTL6, ANKRD16, ANXA6, AOC2, AP1M2, AP3M1, AP5B1, APOF, APOM, APTX, ATAT1, ATF6B, ATG4D, ATP10A, ATP5F1B, ATP6V0A1, ATP6V1G2, B3GALT4, B3GNT2, BAD, BAG6, BAK1, BANF1, BAZ1A, BAZ2A, BBS12, BCKDK, BCL7C, BECN1, BEND3, BLOC1S1, BRD2, BTN1A1, BTN2A1, BTN2A2, BTN3A1, BTN3A2, BTN3A3, BTNL2, C18orf54, C1orf141, C1orf53, C2, C4A, C4B, C6orf136, C6orf15, C6orf47, CAMK2G, CARD14, CARM1, CAST, CATSPERZ, CAVIN1, CBX5, CCDC116, CCDC85B, CCDC88B, CCHCR1, CCN6, CCNA2, CCNI2, CCNL1, CCR10, CCT4, CD2BP2, CDC37, CDK2, CDK3, CDKAL1, CDKN2D, CDSN, CENPO, CEP192, CEP76, CEP97, CFAP119, CFB, CFL1, CHCHD1, CHD1, CLEC16A, CLIC1, CLINT1, CNP, CNPY2, CNTD1, CNTNAP1, COA3, COASY, COG6, COL11A2, COL5A3, COMMD1, COMMD7, CRB1, CS, CSF1R, CSF2, CSNK2B, CTF1, CTSW, CUTA, CYB5R1, CYFIP2, CYP21A2, DAXX, DDAH2, DDR1, DDX10, DDX39B, DEMA1, DENND1B, DEXI, DGKA, DHX16, DHX58, DNAI4, DNAJA1, DNAJC14, DNAJC27, DNAJC4, DNAJC9, DNM2, DNMT3B, DUSP22, DUSP29, DXO, DYNLT5, ECD, EFEMP2, EFR3B, EGFL8, EHMT2, EIF1AD, EIF2D, EIF3G, ELL2, ELMO1, EMP2, ERAP1, ERAP2, ERBB3, ERRFI1, ESRRA, ESYT1, ETS1, EVPL, EXOC2, EXOC7, EXOSC9, EZH1, FAM149B1, FAM161A, FAM177A1, FAM229B, FAN1, FBF1, FBH1, FBXL19, FDX1, FDX2, FERMT3, FGFR4, FIBP, FJX1, FKBP2, FKBPL, FLI1, FLOT1, FLRT1, FNDC3A, FOSL1, FOXF2, FOXO1, FYN, GABBR1, GADD45A, GALK1, GALR2, GCA, GCG, GDF11, GDF9, GDI2, GHDC, GLS2, GM2A, GNGT2, GNL1, GPANK1, GPR137, GPR150, GPSM3, GPX3, GPX5, GPX6, GRIK4, GRM4, GTF2H4, GTSF1, H1-1, H1-2, H1-3, H1-5, H1-6, H2AC11, H2AC12, H2AC13, H2AC14, H2AC15, H2AC16, H2AC17, H2AC4, H2AC6, H2AC7, H2AC8, H2BC11, H2BC12, H2BC13, H2BC14, H2BC15, H2BC17, H2BC3, H2BC9, H3-3B, H3C1, H3C10, H3C11, H3C12, H3C2, H3C3, H3C4, H3C6, H3C7, H3C8, H4C1, H4C11, H4C12, H4C13, H4C2, H4C3, H4C4, H4C5, H4C6, H4C7, H4C8, H4C9, HCRT, HFE, HINT1, HLA-A, HLA-B, HLA-C, HLA-DMA, HLA-DMB, HLA-DOA, HLA-DOB, HLA-DPA1, HLA-DPB1, HLA-DQA1, HLA-DQA2, HLA-DQB1, HLA-DQB2, HLA-DRA, HLA-DRB1, HLA-DRB5, HLA-E, HLA-F, HLA-G, HMGN4, HNRNPA1, HSD17B1, HSD17B8, HSD3B7, HSPA1A, HSPA1B, HSPA1L, HSPA4, HSPB9, ICAM1, ICAM3, ICAM4, ICAM5, IER3, IFIH1, IFNAR1, IFNAR2, IFNGR1, IFNGR2, IKBKE, IKZF4, IL10RB, IL12B, IL12RB2, IL13, IL15RA, IL20RA, IL21, IL22RA2, IL23A, IL23R, IL2RA, IL4, IL5, IL7R, ILF3, INSL5, IP6K3, IRF1, IRF4, IRGM, ITGA7, ITGAM, ITGAX, ITPR3, ITSN1, ITSN2, KAT2A, KAT5, KAT8, KCNAB1, KCNB1, KCNH4, KCNH7, KCNJ1, KCNK4, KDM5B, KEAP1, KIAA2013, KIF3A, KLF13, KPLCE, KPRP, KRI1, KRTCAP3, KSR1, LCE1B, LCE1C, LCE1D, LCE1E, LCE1F, LCE2A, LCE3A, LCE3C, LCE4A, LEAP2, LEKR1, LEMD2, LGALS9, LITAF, LIX1, LMAN2, LNP1, LNPEP, LSM2, LST1, LTA, LTB, LY6G5B, LY6G5C, LY6G6C, LY6G6D, LY6G6F, LYRM9, MAP3K11, MAP3K5, MAPRE1, MBD2, MCCD1, MDC1, MFN2, MICA, MICB, MIER1, MIIP, MIP, MLN, MLX, MMP19, MOG, MPIG6B, MRPL33, MRPL38, MRPL4, MRPS16, MRPS18B, MRPS31, MSH5, MTFR2, MUC21, MUC22, MUCL3, MUS81, MXD3, MYB, MYC, MYL11, MYL6, MYL6B, MYO1A, NABP2, NAGLU, NCOA1, NCR3, NDST1, NDST2, NDUFB6, NEK7, NELFE, NEU1, NFKBIA, NFKBIL1, NFKBIZ, NKAPL, NLK, NMB, NOL4L, NOS2, NOTCH4, NRBP1, NRM, NT5C3B, NUDT13, NUDT6, NXPE3, OLFM2, OLIG3, OR10C1, OR11A1, OR12D2, OR14J1, OR2B2, OR2B3, OR2H1, OR2H2, OR2J1, OR2J3, OR2W1, OR5V1, ORAI3, ORMDL2, P2RY11, P4HA2, PA2G4, PAN2, PAPOLG, PARK7, PAXBP1, PBX2, PCNP, PDE4A, PDE8A, PDLIM4, PDSS2, PERP, PEX13, PFDN6, PGBD1, PHF1, PHKG2, PHOSPHO1, PLAU, PLCB3, PLCL2, PLEKHH3, PLOD1, PMEL, PNLDC1, POFUT4, POGLUT3, POLI, POLR1H, POM121L2, POMC, POU2AF2, POU2F3, POU5F1, PPAN, PPAN-P2RY11, PPFIA4, PPIF, PPIL2, PPP1R10, PPP1R11, PPP1R14B, PPP1R18, PPP2R3C, PPP3CB, PPT2, PRDX5, PRELID1, PRELID3A, PRM1, PRM2, PRM3, PRORP, PRR14, PRR3, PRR5L, PRR7, PRRC2A, PRRT1, PRSS16, PRSS36, PRSS53, PRSS8, PSMA6, PSMB8, PSMB9, PSMC3IP, PSME3, PSORS1C1, PSORS1C2, PTGIS, PTPN1, PTPN2, PTPRC, PTRHD1, PUS10, PYDC1, PYM1, QRICH2, QTRT1, RAB24, RAB5B, RAB5C, RAD50, RALGAPA1, RAMP2, RAVER1, RBKS, RBM17, RBM22, RBMS2, RDH5, REL, RETREG3, REV3L, RFTN1, RGL2, RGS14, RHOBTB3, RIGI, RIN1, RING1, RIOK2, RMI2, RNASEH2C, RNF114, RNF145, RNF39, RNF40, RNF41, RNF5, RPL41, RPP21, RPS18, RPS26, RPS6KA4, RSL1D1, RSPH3, RUNX1, RUNX3, RXRB, S1PR5, SAC3D1, SANBR, SAPCD1, SARNP, SCAND3, SEC24C, SEH1L, SEPTIN8, SERBP1, SETD1A, SFMBT2, SFTA2, SGSH, SHFL, SHROOM1, SKIC2, SLC16A10, SLC17A1, SLC17A2, SLC17A3, SLC22A4, SLC22A5, SLC26A11, SLC28A1, SLC34A1, SLC35D1, SLC35D3, SLC39A5, SLC39A7, SLC44A2, SLC44A4, SLC45A1, SLC60A2, SLC9A8, SMARCA4, SMARCC2, SNAI1, SNN, SNX32, SOCS1, SON, SOWAHA, SPATA2, SPRR2D, SPRYD4, SRCAP, SRP54, SRP68, SSR3, STARD6, STAT2, STAT5A, STAT5B, STX1B, STX4, SUOX, SUPT7L, SYNGAP1, SYNJ1, SYNPO2L, TAGAP, TAP1, TAP2, TAPBP, TASOR2, TBC1D10B, TBR1, TCF19, TEN1, TIMELESS, TIPARP, TLCD3B, TLCD5, TMED1, TMEM50B, TNF, TNFAIP1, TNFAIP3, TNIP1, TNP2, TNXB, TOMM70, TOPORS, TP63, TRAF3IP2, TRIM10, TRIM15, TRIM26, TRIM27, TRIM31, TRIM38, TRIM39, TRIM39-RPP21, TRIM40, TRIM47, TRIM65, TRMT112, TSBP1, TTC1, TUBB, TUBB6, TUBG1, TUBG2, TXNDC11, TYK2, UBD, UBE2L3, UBLCP1, UNC13D, UNK, UQCC2, UQCRQ, USP34, VARS1, VARS2, VAT1, VCL, VEGFB, VKORC1, VPS25, VPS52, VTN, VWA7, WBP2, WDR46, WHR1, WNK4, YDJC, YIPF2, YPEL1, ZACN, ZBED8, ZBTB11, ZBTB12, ZBTB22, ZBTB9, ZC3H10, ZC3H12C, ZC3H7A, ZCCHC10, ZFP57, ZGLP1, ZKSCAN3, ZKSCAN4, ZKSCAN8, ZMIZ1, ZNF165, ZNF184, ZNF311, ZNF322, ZNF391, ZNF48, ZNF629, ZNF646, ZNF652, ZNF668, ZNF689, ZNF768, ZNFX1, ZPLD1, ZSCAN12, ZSCAN16, ZSCAN23, ZSCAN31, ZSCAN9, ZSWIM8

Column: 12967_2024_6015_MOESM2_ESM.xlsx-Supplementary_Data_3-Supplementary_Data_3_All_the_druggable_genes_their_locations_and_druggability_priority
Genes (195): ABHD16A, ACLY, ADK, ADRA1B, AGER, ANGPTL6, AOC2, APOF, APOM, BAD, BRD2, BTN1A1, BTN3A1, BTN3A2, BTN3A3, C2, C4A, C4B, C6orf15, CAMK2G, CARM1, CCN6, CCNA2, CCR10, CDK2, CDK3, CFB, CNP, COL11A2, COL5A3, CRB1, CSF1R, CSF2, CTF1, CTSW, CYP21A2, DDR1, DNAJA1, DNMT3B, EFEMP2, EGFL8, EHMT2, ERAP1, ERBB3, ESRRA, FGFR4, FJX1, FKBP2, FLRT1, FYN, GABBR1, GALK1, GALR2, GCG, GDF11, GDF9, GPR150, GPX3, GPX5, GPX6, GRIK4, GRM4, H1-1, H1-2, H1-5, H3-3B, H3C12, H3C4, H4C11, H4C3, H4C8, HCRT, HFE, HLA-A, HLA-B, HLA-C, HLA-DOB, HLA-DPA1, HLA-DPB1, HLA-DQA2, HLA-DRA, HLA-DRB1, HLA-DRB5, HLA-G, HNRNPA1, HSD17B1, HSD3B7, HSPA1A, HSPA1B, ICAM1, ICAM3, ICAM4, IFNAR1, IFNAR2, IFNGR1, IFNGR2, IL10RB, IL12B, IL12RB2, IL13, IL15RA, IL20RA, IL21, IL22RA2, IL23A, IL2RA, IL4, IL5, IL7R, INSL5, ITGA7, ITGAM, ITGAX, ITPR3, KCNB1, KCNH4, KCNH7, KCNJ1, KCNK4, KEAP1, KSR1, LEAP2, LGALS9, LNPEP, LTA, LTB, MAP3K11, MAP3K5, MIP, MLN, MLX, MMP19, MPIG6B, NAGLU, NCR3, NEK7, NEU1, NFKBIA, NLK, NMB, NOS2, NOTCH4, NRBP1, OLFM2, OR11A1, OR14J1, OR2H1, OR2H2, PDE4A, PDE8A, PHKG2, PHOSPHO1, PLAU, PLOD1, PMEL, POMC, PPIF, PPIL2, PRSS36, PRSS53, PRSS8, PSMA6, PSMB8, PSMB9, PTPN1, PTPN2, PTPRC, RAMP2, REV3L, RIOK2, RPS6KA4, RXRB, S1PR5, SFTA2, SGSH, SLC22A4, SLC22A5, SLC28A1, SLC39A5, SLC44A4, STAT5A, STAT5B, TMED1, TNF, TNXB, TUBB, TUBB6, TUBG1, TUBG2, TYK2, VCL, VEGFB, VKORC1, WNK4, ZACN

Column: 12967_2024_6015_MOESM2_ESM.xlsx-Supplementary_Data_3-Unnamed_1; 12967_2024_6015_MOESM2_ESM.xlsx-Supplementary_Data_3-Unnamed_3
Genes (209): ABHD16A, ACLY, ADK, ADRA1B, AGER, ANGPTL6, AOC2, APOF, APOM, BAD, BRD2, BTN1A1, BTN3A1, BTN3A2, BTN3A3, C2, C4A, C4B, C6orf15, CAMK2G, CARM1, CCN6, CCNA2, CCR10, CDK2, CDK3, CFB, CNP, COL11A2, COL5A3, CRB1, CSF1R, CSF2, CTF1, CTSW, CYP21A2, DDR1, DNAJA1, DNMT3B, EFEMP2, EGFL8, EHMT2, ERAP1, ERBB3, ESRRA, FGFR4, FJX1, FKBP2, FLRT1, FYN, GABBR1, GALK1, GALR2, GCG, GDF11, GDF9, GPR150, GPX3, GPX5, GPX6, GRIK4, GRM4, H1-1, H1-2, H1-5, H3-3B, H3C1, H3C10, H3C11, H3C12, H3C2, H3C4, H3C6, H4C1, H4C11, H4C12, H4C13, H4C2, H4C3, H4C4, H4C5, H4C6, H4C8, H4C9, HCRT, HFE, HLA-A, HLA-B, HLA-C, HLA-DOB, HLA-DPA1, HLA-DPB1, HLA-DQA2, HLA-DRA, HLA-DRB1, HLA-DRB5, HLA-G, HNRNPA1, HSD17B1, HSD3B7, HSPA1A, HSPA1B, ICAM1, ICAM3, ICAM4, IFNAR1, IFNAR2, IFNGR1, IFNGR2, IKBKE, IL10RB, IL12B, IL12RB2, IL13, IL15RA, IL20RA, IL21, IL22RA2, IL23A, IL2RA, IL4, IL5, IL7R, INSL5, ITGA7, ITGAM, ITGAX, ITPR3, KCNB1, KCNH4, KCNH7, KCNJ1, KCNK4, KEAP1, KSR1, LEAP2, LGALS9, LNPEP, LTA, LTB, MAP3K11, MAP3K5, MIP, MLN, MLX, MMP19, MPIG6B, NAGLU, NCR3, NEK7, NEU1, NFKBIA, NLK, NMB, NOS2, NOTCH4, NRBP1, OLFM2, OR11A1, OR14J1, OR2H1, OR2H2, PDE4A, PDE8A, PHKG2, PHOSPHO1, PLAU, PLOD1, PMEL, POMC, PPIF, PPIL2, PRSS36, PRSS53, PRSS8, PSMA6, PSMB8, PSMB9, PTPN1, PTPN2, PTPRC, RAMP2, REV3L, RIOK2, RPS6KA4, RXRB, S1PR5, SFTA2, SGSH, SLC22A4, SLC22A5, SLC28A1, SLC39A5, SLC44A4, STAT5A, STAT5B, TMED1, TNF, TNXB, TUBB, TUBB6, TUBG1, TUBG2, TYK2, VCL, VEGFB, VKORC1, WNK4, ZACN

Column: 12967_2024_6015_MOESM2_ESM.xlsx-Supplementary_Data_4-Supplementary_Data_4_Potential_possibility_for_drug-gene_interactions_based_on_the_Drug-Gene_Interaction_database
Genes (230): ABCF1, ACLY, ACO1, ADCY3, ADK, ADRA1B, AGER, ANXA6, APOF, ATAT1, ATF6B, ATP10A, ATP6V0A1, ATP6V1G2, BAD, BAG6, BAK1, BRD2, BTN1A1, C2, C4A, C4B, C6orf15, CAMK2G, CARM1, CAST, CCHCR1, CCNA2, CCR10, CDC37, CDK2, CDK3, CDKAL1, CDKN2D, CDSN, CFB, CFL1, CHD1, CLEC16A, COL11A2, COL5A3, CSF1R, CSF2, CTF1, CTSW, CYB5R1, DAXX, DDR1, DDX10, DGKA, DNM2, DNMT3B, DXO, EHMT2, EMP2, ERAP1, ERAP2, ERBB3, ERRFI1, ESRRA, EVPL, EZH1, FAM177A1, FBXL19, FDX1, FGFR4, FKBP2, FLI1, FOSL1, FOXF2, FOXO1, FYN, GABBR1, GADD45A, GALK1, GALR2, GCG, GDF9, GDI2, GM2A, GNL1, GPX3, GPX5, GRIK4, GRM4, HCRT, HFE, HINT1, HLA-A, HLA-B, HLA-C, HLA-DMA, HLA-DMB, HLA-DOB, HLA-DPA1, HLA-DPB1, HLA-DQA1, HLA-DQB1, HLA-DRA, HLA-DRB1, HLA-DRB5, HLA-E, HLA-F, HLA-G, HNRNPA1, HSD3B7, HSPA1A, HSPA1B, HSPA1L, HSPA4, ICAM1, ICAM3, IFNAR1, IFNAR2, IFNGR1, IFNGR2, IKBKE, IL10RB, IL12B, IL12RB2, IL13, IL15RA, IL21, IL22RA2, IL23A, IL23R, IL2RA, IL4, IL5, IL7R, ILF3, IRF1, ITGAM, ITGAX, KAT2A, KAT5, KCNB1, KCNH4, KCNH7, KCNJ1, KEAP1, LGALS9, LNPEP, LST1, LTA, LTB, MAP3K11, MAP3K5, MICA, MICB, MLN, MSH5, MYB, MYC, NAGLU, NCOA1, NDUFB6, NFKBIA, NFKBIL1, NOS2, NOTCH4, P2RY11, PDE4A, PDE8A, PERP, PHKG2, PHOSPHO1, PLAU, PLOD1, PMEL, POLI, POM121L2, POMC, POU5F1, PPP1R18, PPP3CB, PRDX5, PRRC2A, PRSS53, PSMA6, PSMB8, PSMB9, PSMC3IP, PSME3, PSORS1C1, PSORS1C2, PTGIS, PTPN1, PTPRC, RAD50, RAMP2, REV3L, RPL41, RPS18, RPS26, RPS6KA4, RUNX1, RUNX3, RXRB, S1PR5, SGSH, SLC17A3, SLC22A4, SLC22A5, SLC28A1, SLC44A4, SLC9A8, SMARCA4, SOCS1, STAT2, STAT5A, STAT5B, STX1B, STX4, TAP1, TAPBP, TCF19, TNF, TNFAIP1, TNFAIP3, TRAF3IP2, TUBB, TUBB6, TYK2, UNC13D, VEGFB, VKORC1, ZBTB22, ZMIZ1, ZNF165

Column: 12967_2024_6015_MOESM2_ESM.xlsx-Supplementary_Data_4-Unnamed_1
Genes (229): ABCF1, ACLY, ACO1, ADCY3, ADK, ADRA1B, AGER, ANXA6, APOF, ATAT1, ATF6B, ATP10A, ATP6V0A1, ATP6V1G2, BAD, BAG6, BAK1, BRD2, BTN1A1, C2, C4A, C4B, C6orf15, CAMK2G, CARM1, CAST, CCHCR1, CCNA2, CCR10, CDC37, CDK2, CDK3, CDKAL1, CDKN2D, CDSN, CFB, CFL1, CHD1, CLEC16A, COL11A2, COL5A3, CSF1R, CSF2, CTF1, CTSW, CYB5R1, DAXX, DDR1, DDX10, DGKA, DNM2, DNMT3B, DXO, EHMT2, EMP2, ERAP1, ERAP2, ERBB3, ERRFI1, ESRRA, EVPL, EZH1, FAM177A1, FBXL19, FDX1, FGFR4, FKBP2, FLI1, FOSL1, FOXF2, FOXO1, FYN, GABBR1, GADD45A, GALK1, GALR2, GCG, GDF9, GDI2, GM2A, GNL1, GPX3, GPX5, GRIK4, GRM4, HCRT, HFE, HINT1, HLA-A, HLA-B, HLA-C, HLA-DMA, HLA-DMB, HLA-DOB, HLA-DPA1, HLA-DPB1, HLA-DQA1, HLA-DQB1, HLA-DRA, HLA-DRB1, HLA-DRB5, HLA-E, HLA-F, HLA-G, HNRNPA1, HSD3B7, HSPA1A, HSPA1B, HSPA1L, HSPA4, ICAM1, ICAM3, IFNAR1, IFNAR2, IFNGR1, IFNGR2, IL10RB, IL12B, IL12RB2, IL13, IL15RA, IL21, IL22RA2, IL23A, IL23R, IL2RA, IL4, IL5, IL7R, ILF3, IRF1, ITGAM, ITGAX, KAT2A, KAT5, KCNB1, KCNH4, KCNH7, KCNJ1, KEAP1, LGALS9, LNPEP, LST1, LTA, LTB, MAP3K11, MAP3K5, MICA, MICB, MLN, MSH5, MYB, MYC, NAGLU, NCOA1, NDUFB6, NFKBIA, NFKBIL1, NOS2, NOTCH4, P2RY11, PDE4A, PDE8A, PERP, PHKG2, PHOSPHO1, PLAU, PLOD1, PMEL, POLI, POM121L2, POMC, POU5F1, PPP1R18, PPP3CB, PRDX5, PRRC2A, PRSS53, PSMA6, PSMB8, PSMB9, PSMC3IP, PSME3, PSORS1C1, PSORS1C2, PTGIS, PTPN1, PTPRC, RAD50, RAMP2, REV3L, RPL41, RPS18, RPS26, RPS6KA4, RUNX1, RUNX3, RXRB, S1PR5, SGSH, SLC17A3, SLC22A4, SLC22A5, SLC28A1, SLC44A4, SLC9A8, SMARCA4, SOCS1, STAT2, STAT5A, STAT5B, STX1B, STX4, TAP1, TAPBP, TCF19, TNF, TNFAIP1, TNFAIP3, TRAF3IP2, TUBB, TUBB6, TYK2, UNC13D, VEGFB, VKORC1, ZBTB22, ZMIZ1, ZNF165

Column: 12967_2024_6015_MOESM2_ESM.xlsx-Supplementary_Data_4-Unnamed_2
Genes (186): ACLY, ACO1, ADK, ADRA1B, AGER, ATAT1, ATP10A, BAD, BAG6, BAK1, BRD2, CAMK2G, CARM1, CAST, CCHCR1, CCNA2, CDC37, CDK2, CDK3, CDKAL1, CDKN2D, CDSN, CFB, CFL1, CLEC16A, COL11A2, COL5A3, CSF1R, CSF2, CYB5R1, EHMT2, EMP2, ERAP1, ERAP2, ERBB3, ERRFI1, ESRRA, FAM177A1, FBXL19, FGFR4, FLI1, FOSL1, FOXF2, FOXO1, FYN, GABBR1, GADD45A, GALK1, GCG, GPX3, GPX5, GRIK4, GRM4, HFE, HLA-A, HLA-B, HLA-C, HLA-DOB, HLA-DPA1, HLA-DPB1, HLA-DQA1, HLA-DQB1, HLA-DRA, HLA-DRB1, HLA-DRB5, HLA-E, HLA-G, HNRNPA1, HSD3B7, HSPA1A, HSPA1B, HSPA1L, HSPA4, ICAM1, ICAM3, IFNAR1, IFNAR2, IFNGR1, IFNGR2, IKBKE, IL10RB, IL12B, IL13, IL15RA, IL21, IL22RA2, IL23A, IL23R, IL2RA, IL4, IL5, IL7R, ILF3, IRF1, ITGAM, ITGAX, KAT2A, KAT5, KCNB1, KCNH4, KCNH7, KEAP1, LGALS9, LNPEP, LST1, LTA, LTB, MAP3K11, MAP3K5, MICA, MICB, MLN, MSH5, MYB, MYC, NCOA1, NDUFB6, NFKBIA, NFKBIL1, NOS2, NOTCH4, P2RY11, PDE4A, PDE8A, PERP, PHKG2, PHOSPHO1, PLAU, PMEL, POLI, POM121L2, POMC, POU5F1, PPP1R18, PRDX5, PRRC2A, PRSS53, PSMA6, PSMB8, PSMB9, PSMC3IP, PSME3, PSORS1C1, PSORS1C2, PTPN1, PTPRC, RAD50, RAMP2, REV3L, RPL41, RPS18, RPS26, RPS6KA4, RUNX1, RUNX3, RXRB, S1PR5, SLC17A3, SLC22A4, SLC22A5, SLC28A1, SLC44A4, SLC9A8, SMARCA4, SOCS1, STAT2, STAT5A, STAT5B, STX1B, STX4, TAP1, TAPBP, TCF19, TNF, TNFAIP1, TNFAIP3, TRAF3IP2, TUBB, TUBB6, TYK2, UNC13D, VEGFB, VKORC1, ZBTB22, ZMIZ1, ZNF165

Column: 12967_2024_6015_MOESM2_ESM.xlsx-Supplementary_Data_5-Unnamed_3
Genes (134): ACLY, ACOX1, ADCY3, ADK, ADRA1B, ATP5F1B, ATP6V0A1, ATP6V1G2, BAD, BCKDK, BECN1, C4A, C4B, CAMK2G, CAST, CBX5, CCNA2, CDK2, CFB, CFL1, CLIC1, CS, CSF1R, CSF2, CSNK2B, CYB5R1, CYP21A2, DDAH2, DDR1, DDX39B, DGKA, DNMT3B, ERBB3, ESRRA, EZH1, FDX1, FGFR4, FYN, GABBR1, GALK1, GCA, GLS2, GM2A, GPX3, GPX5, GPX6, GRIK4, GRM4, HCRT, HINT1, HLA-A, HLA-B, HLA-DRA, HLA-DRB1, HLA-DRB5, HSD17B1, HSD17B8, HSPA4, ICAM1, IFNAR1, IFNAR2, IFNGR1, IFNGR2, IKBKE, IL12B, IL13, IL23A, IL2RA, IL4, IL5, ITGAX, ITPR3, KAT2A, KAT5, KCNAB1, KCNB1, KCNH4, KCNH7, KCNJ1, KEAP1, LGALS9, LTA, MAP3K11, MIP, MMP19, MYB, MYC, MYL6B, NAGLU, NCOA1, NDST1, NDUFB6, NEU1, NFKBIA, NOS2, P2RY11, P4HA2, PARK7, PDE4A, PDE8A, PHOSPHO1, PLAU, PLOD1, PMEL, POMC, PPIF, PRDX5, PRSS8, PSMA6, PSMB8, PSMB9, PTGIS, PTPN1, RAMP2, RDH5, RIOK2, RPS18, RPS6KA4, RXRB, S1PR5, SLC22A4, SLC22A5, STAT5B, SUOX, TNF, TUBB, TUBB6, TUBG1, TYK2, UQCRQ, VARS1, VEGFB, VKORC1, VTN
